Paper: PMC10046270
Source: Rummagene, which extracts columns of genes from supplementary tables. Genes are given as human symbols even where the study used another organism, and not in the table's order.

Column: cancers-15-01712.nxml--REF
Caption: patterns of the TWM, individually analyzing the pathogenic mutations and CNVs in each case (**Table 5**)  Individual driver patterns of triple-wild-type melanomadriversCDKN2ACTNNB1NF1PTENTP53IDH1KRASNRASTERT promoteractionable driversNTRK1NTRK3RETVEGFR1potential driversCTNND2HNF1ATACC2TPTE2ZFPM2ARID3AASXL1ASXL2FAM83BFMN2PARP4PARP14WNT7AZFHX4immunityAHNAK2CSMD1MUC4MUC16MUC17TTNCa signalingRYR1RYR2TRVP6BMP signalingBMPERBRINP2
Genes (9): EZH2 KIT TP53 CDKN2A IDH1 GNAQ PTEN CTNNB1 GNA11

Column: cancers-15-01712.nxml--Unnamed_1
Genes (5): CDK4 KDR MDM2 CCND1 PDGFRA

Column: cancers-15-01712.nxml--REF_1
Genes (7): KIT KDR ERBB2 CTNNB1 GNA11 FGFR3 GNAQ

Column: cancers-15-01712.nxml--REF_2
Genes (21): IDH1 CTNNB1 CDKN2A SLC39A10 KIT MAP2K1 ARID2 LZTR1 TP53 FBXW7 GNAQ GNA11 MAP1B SV2C ZMYND8 FRY MLH1 AP2B1 NPC1 SF3B1 CNOT9

Column: cancers-15-01712.nxml--REF_3
Genes (6): RB1 RAD51 RAF1 FGFR3 CCND1 CDKN2A

Column: cancers-15-01712.nxml--Unnamed_5
Genes (5): FCGR1A PTEN CDKN2A CCND1 RB1

Column: cancers-15-01712.nxml--Symbol
Genes (19): BRINP2 C6 ZFHX4 LAMB4 CSMD1 MUC17 PCLO DNAH5 TTN BMPER CTNND2 ZFPM2 UNC13C POM121L12 ANK3 TERT RELN MUC4 MROH2B

Column: cancers-15-01712.nxml--Gene_Alteration
Genes (36): NTRK1 FLT1 CTNND2 ZFPM2 ARID3A ZFHX4 KRAS RYR2 TP53 CSMD1 MUC16 FMN2 HNF1A NF1 BMPER SACK1B NTRK3 AHNAK2 TACC2 ASXL2 RET TPTE2 PARP4 BRINP2 RYR1 CTNNB1 PTEN MUC17 NRAS ASXL1 WNT7A IDH1 TTN CDKN2A PARP14 MUC4
